Paper: PMC8225432
Gene lists read by software from the paper's tables and supplementary files (Rummagene). Names were converted to human gene symbols, whatever the organism studied; row order is not kept.

Column: IJG2021-6666160.nxml--Unnamed_2
Caption: involved in 17 lncRNA (downregulated)–miRNAs (upregulated)–gene (downregulated) pairs in porcine alveolar macrophages overexpressing IFN (**Table 3**)  Gene list of pairs of lncRNA-miRNA-mRNAgene_nameRNPS1DNAJB6KRT14DGCR6LDHFRTMEM106CMLXNDUFA7RPS6KA1PLOD1CERS5RPUSD3PIM1FADS2S100A14ENSSSCG00000001341CALRSLC8B1LRRC8ANUMA1SMPD2SEMA4BETV4TCOF1PPP4R4EEDPLPPR5SON
Genes (27): CALR, CERS5, DGCR6L, DHFR, DNAJB6, EED, ETV4, FADS2, KRT14, LRRC8A, MLX, NDUFA7, NUMA1, PIM1, PLOD1, PLPPR5, PPP4R4, RNPS1, RPS6KA1, RPUSD3, S100A14, SEMA4B, SLC8B1, SMPD2, SON, TCOF1, TMEM106C
